Gene lists read by software from the paper's tables and supplementary files (Rummagene). Names were converted to human gene symbols, whatever the organism studied; row order is not kept.

Genes (5): SLC41A3 TRPM6 SLC41A1 TRPM7 MRS2
Column: v1.xml-Table_2-Protein

Paper: PMC13765440
